Source: Rummagene, which extracts columns of genes from supplementary tables. Genes are given as human symbols even where the study used another organism, and not in the table's order.

Genes (1172): A2M, ABAT, ABCB4, ABCC3, ABHD2, ABHD6, ABI3, ABL1, ABR, ACADM, ACADSB, ACAP2, ACKR3, ACO1, ACOT13, ACP3, ACP5, ACRBP, ACTA2, ADA, ADAM10, ADAM12, ADAMDEC1, ADAMTS9, ADAMTSL4, ADAP1, ADAP2, ADARB1, ADGRB1, ADM, ADRB1, ADSS1, ADTRP, AFAP1L1, AFF1, AGA, AGFG1, AGO2, AGPAT2, AGPS, AHCYL2, AHR, AHRR, AIF1, AK1, AKIRIN2, AKR1B1, AKR1C3, ALAS1, ALDH1A1, ALDH1A3, ALDH4A1, ALOX15B, ALOX5, ALPK1, AMDHD1, AMFR, AMPD3, AMZ1, ANAPC13, ANGEL1, ANKHD1, ANKRD29, ANO10, ANO5, ANOS1, ANTXR2, ANXA11, ANXA2, APBB2, APBB3, APLP2, APOBR, APOC1, APOE, APOM, AQP1, AQP9, ARAP1, ARAP3, ARHGAP15, ARHGAP25, ARHGAP31, ARID5A, ARL15, ARL6IP1, ARL6IP5, ARLN, ARMCX1, ARSB, ASAH1, ASB10, ASB16, ASCL2, ASGR1, ASGR2, ASIC1, ASPH, ATF5, ATG16L2, ATG4C, ATG7, ATMIN, ATOH8, ATP10A, ATP11B, ATP13A3, ATP1B3, ATP2A3, ATP6AP1, ATP6AP2, ATP6V0A1, ATP6V1A, ATP6V1B2, ATP6V1C1, ATP6V1D, ATP6V1E1, ATP6V1H, ATP8A1, ATP9B, ATXN1, B2M, B3GALNT1, B3GLCT, B3GNT2, BAALC, BCAP31, BCAT1, BCL2, BCO2, BDKRB1, BIRC7, BKGD, BLTP3B, BNC2, BPI, BRICD5, BRWD1, BTBD9, C10orf105, C17orf107, C1GALT1C1, C1QB, C1QC, C1QTNF4, C1orf162, C1orf54, C5, C8G, C9orf72, CA2, CAB39L, CACNA2D4, CALB2, CALHM6, CAMK1D, CAMK1G, CAMP, CATSPER1, CBR3, CCDC102B, CCDC149, CCDC170, CCDC71, CCDC80, CCDC88A, CCDC93, CCL22, CCND2, CCNL1, CCR2, CCRL2, CD14, CD163, CD164, CD180, CD274, CD276, CD300A, CD300E, CD300LF, CD38, CD44, CD48, CD52, CD55, CD59, CD63, CD68, CD83, CD93, CD99L2, CDA, CDC42, CDC42EP2, CDC50A, CDCP1, CDH11, CDH23, CDS2, CELA1, CES1, CFP, CGAS, CHI3L2, CHID1, CHIT1, CHML, CHRNA7, CHST13, CHST7, CIB1, CIMAP1B, CIRBP, CIRSR, CISH, CKM, CLC, CLCN3, CLCN5, CLDN2, CLEC10A, CLEC12A, CLEC12B, CLEC18B, CLEC1A, CLEC6A, CLEC7A, CLIC4, CLIC6, CLIP4, CLMP, CLN5, CNIH3, CNN2, CNST, CNTRL, COL1A1, COL1A2, COL24A1, COL3A1, COL5A1, COL6A1, COL6A2, COL8A1, COL8A2, COLQ, CORO1A, CORO1C, COTL1, COX20, COX7A1, CPD, CR2, CREG1, CRTAM, CRYBG1, CSF1, CSGALNACT1, CSRNP1, CST5, CTSA, CTSB, CTSC, CTSD, CTSH, CTSK, CTSS, CUL2, CX3CR1, CXCL12, CXCL2, CXCL5, CXCL8, CXCR1, CYB561A3, CYB5R1, CYP1B1, CYP27A1, CYP27B1, CYP4V2, CYTL1, DAB2, DAZAP2, DBI, DCN, DCPH1, DCSTAMP, DDAH2, DDO, DEFB1, DENND1A, DENND2D, DENND3, DENND4C, DHRS3, DHRS7, DIPK1A, DIRAS1, DLG1, DLGAP3, DMXL1, DNAAF9, DNAI3, DNAJB4, DNAJC5B, DNASE2, DNASE2B, DNMT3A, DOCK4, DOCK5, DOK1, DOK3, DOP1B, DPP9, DPYD, DRAXIN, DRC5, DSE, DTX1, DTX2, DUSP1, DUSP6, EAF2, ECM1, EEA1, EFEMP1, EGFL6, EGFL7, EGR1, EHD4, EIF4E2, ELF1, ELMOD2, ELOVL5, EMC3, EMC4, EMD, EMILIN1, EMILIN2, EMP3, ENHO, ENTHD1, ENTPD1, ENTR1, EPAS1, EPDR1, EPG5, EPSTI1, ERC2, ETNK1, ETS2, EVL, EXOC6, FAABTP, FABP3, FADS1, FADS2, FAIM2, FAM131B, FAM180B, FAM78A, FASTKD1, FBN2, FBXO10, FCHO2, FCMR, FCN1, FCRLA, FCRLB, FDX1, FERMT3, FFAR2, FGD4, FGD5, FGD6, FGFR1OP2, FGL2, FGR, FIBP, FIG4, FKBP1A, FLT3, FN1, FNIP2, FOS, FOSB, FOXI2, FOXN2, FOXP1, FPR1, FRMD4A, FSD1L, FTH1, FUBP1, FUCA1, FXYD2, FZD1, FZD2, G6PD, GAA, GABBR1, GADD45B, GADD45G, GALNS, GALNT6, GALNT7, GAPT, GAPVD1, GAS1, GASK1B, GATA6, GBA1, GBE1, GCG, GCHFR, GFM2, GGT1, GGTLC1, GIMAP6, GIT2, GJA1, GJB2, GK3, GLA, GLMN, GLMP, GLRX, GLS, GM2A, GNG2, GNPTAB, GNS, GOLGA7B, GON4L, GOSR1, GPAT3, GPBAR1, GPER1, GPNMB, GPR155, GPR42, GPR68, GREM1, GRN, GSAP, GSDME, GSN, GSR, GUSB, GZF1, H1-0, H2AC20, H3-3B, H3C12, H4C11, HACD4, HAGH, HAS1, HDC, HEATR5A, HEBP1, HECTD1, HERC1, HERC4, HEXA, HEXB, HGF, HHAT, HIC1, HK2, HK3, HLA-B, HLA-C, HLA-DPB1, HLA-DQA1, HMGCR, HMGN5, HORMAD1, HP1BP3, HPGD, HPGDS, HPS4, HPS5, HPS6, HS2ST1, HS3ST1, HS3ST2, HSBP1, HSD11B1, HSD17B12, HSD17B14, HSD17B4, HSD3B7, HTRA4, HVCN1, IDI1, IER2, IER3, IFI44, IFNAR1, IFNGR1, IGF1, IGF2R, IGFN1, IGSF6, IKBIP, IL10, IL17RA, IL1RN, IL21R, IL27RA, IL4R, IMPA2, ING1, ING3, INSIG2, INSR, IQGAP2, IQSEC2, IRAG1, IRF7, ITGA6, ITGA9, ITGAM, ITGAX, ITGB2, ITPR1, IVNS1ABP, KANK3, KCNA2, KCNF1, KCNJ1, KCNJ5, KCNMA1, KCNMB4, KCNN4, KCP, KDM5D, KIAA0930, KIDINS220, KIF16B, KLF10, KLF2, KLF4, KLF6, KLHDC7B, KLHL6, KMT5B, KRAS, KRT1, KRTAP2-4, KYNU, L1TD1, LACTB, LAMA4, LAMP1, LAMP2, LCP1, LDHA, LDHD, LENG8, LEPROTL1, LHFPL2, LHX2, LILRA5, LILRA6, LILRB4, LIPA, LIPM, LIPN, LMBRD1, LNPEP, LOX, LOXL2, LPAR5, LRG1, LRP12, LRP2, LRPAP1, LRRC2, LRRC66, LRRK2, LRRN3, LTC4S, LUM, LXN, LYN, LYPLAL1, LYSET, LYVE1, MACF1, MADD, MAFB, MAGOH, MAN1A1, MAP3K5, MAP3K8, MAT2B, MATK, MBD2, MBD4, MBP, MCL1, MCTP1, MCUB, MDM4, ME1, MEF2C, MELTF, METTL21A, METTL26, MFSD11, MFSD12, MFSD2A, MFSD8, MGA, MGAT5, MGP, MGST1, MICAL1, MIEF1, MIPEP, MISO1, MITF, MLC1, MLXIPL, MME, MMP14, MMP24OS, MMP9, MOB3B, MPC2, MPDU1, MPV17, MRGPRF, MRO, MRPL54, MRPS25, MS4A6A, MSMO1, MSR1, MT1E, MT1X, MT2A, MTHFD1, MTSS1, MVB12B, MVD, MXD1, MYBPH, MYL5, MYO1E, MYO1G, N4BP2L2, NAA16, NABP1, NAGLU, NAGPA, NAMPT, NAPG, NAPSA, NBEA, NCEH1, NCF2, NCK2, NCLN, NDUFAF1, NEK1, NEK6, NEU1, NFIL3, NFKBIZ, NHLRC3, NID1, NIN, NKIRAS1, NLN, NLRP3, NME8, NNMT, NNT, NOD2, NOTCH2, NOTCH4, NPIPB5, NPL, NPTN, NR1H3, NR4A2, NR6A1, NREP, NRGN, NRIP1, NRIP3, NRP1, NRP2, NSF, NSMAF, NT5C, NTNG2, NUDT1, NUDT12, NUDT8, NUMB, NUP160, OAS3, OASL, OAT, OCIAD1, OLR1, OR2W3, OR52K2, OR7D2, ORM1, ORM2, OSBPL1A, OSBPL8, OSCAR, OSGIN1, OSTM1, OTUB2, OTUD1, OTULIN, OXER1, P2RY8, P4HA1, PALD1, PAPLN, PAPSS1, PBX2, PCGF5, PCK2, PCSK5, PCSK7, PDAP1, PDCD1LG2, PDE3B, PDE4A, PDE4DIP, PDK4, PDLIM5, PDP1, PDXK, PEPD, PGBD5, PGD, PHACTR1, PHF5A, PHTF2, PI4KA, PID1, PIGA, PIGK, PIGZ, PIK3R5, PILRA, PIR, PKD2L1, PKIB, PLA2G15, PLA2G4C, PLA2G7, PLAT, PLAU, PLAUR, PLBD1, PLCB2, PLCL1, PLD1, PLD3, PLEKHG2, PLIN2, PLPP3, PLXNC1, PLXND1, PMFBP1, POM121L12, POMT1, PPARG, PPARGC1B, PPBP, PPIP5K2, PPP1R3F, PPP3CA, PPT1, PRCP, PRDX1, PRKACB, PROK2, PRR5L, PRSS21, PSAP, PSD3, PSEN2, PSMB7, PSMC2, PSMG4, PSPH, PSTPIP1, PTCRA, PTGER2, PTGIR, PTMA, PTPN12, PTPN22, PTPRE, PVALB, PWP2, QPCT, RAB18, RABEP1, RAC2, RAD23B, RADX, RALA, RAPH1, RASA4, RASD1, RASGEF1B, RASGRP3, RASL10A, RASSF4, RBP4, RBP7, RCBTB2, RCN3, RDH10, RDH11, RDX, RETN, RETREG1, RFTN1, RGS16, RGS2, RHOB, RHOBTB2, RMDN2, RMDN3, RNASE1, RNASE2, RNASE3, RNF13, RNF130, RNF135, RNF141, RNF149, RNF6, RNGTT, ROCK1, RPA4, RPH3AL, RPL35, RPL37, RPL39, RPLP0, RPS28, RPS4Y1, RPS6KA1, RTN4, RUNX1, RUNX2, S100A10, S100A12, S1PR3, SACS, SARAF, SARDH, SBSN, SCARB1, SCARB2, SCARF1, SCD, SCIMP, SCP2, SCPEP1, SDC2, SDCBP, SEC31B, SEC61G, SEL1L, SEL1L2, SELENON, SELENOW, SEMA7A, SEPHS2, SEPTIN11, SEPTIN9, SERINC1, SERPINB9, SERPINI1, SETD7, SETX, SGK3, SGPP1, SH3BP5, SH3PXD2B, SH3TC1, SIAE, SIGLEC1, SIGLEC11, SIRPA, SIVA1, SLAMF8, SLAMF9, SLC11A2, SLC12A7, SLC15A3, SLC16A1, SLC16A2, SLC16A8, SLC17A5, SLC17A9, SLC18B1, SLC1A3, SLC1A4, SLC1A7, SLC20A1, SLC22A16, SLC23A2, SLC25A19, SLC25A35, SLC25A37, SLC26A11, SLC27A1, SLC27A3, SLC28A3, SLC29A3, SLC2A14, SLC2A6, SLC30A3, SLC30A5, SLC31A1, SLC31A2, SLC35A1, SLC35E3, SLC35F5, SLC37A2, SLC38A10, SLC38A12, SLC38A6, SLC39A10, SLC39A11, SLC41A2, SLC45A3, SLC46A3, SLC47A1, SLC4A8, SLC6A6, SLC6A7, SLC8A1, SLC8B1, SLC9A6, SLC9A7, SLC9D1, SLCO4C1, SLITRK4, SMAP1, SMIM14, SMIM5, SMPD1, SNCA, SND1, SNRNP35, SNRPF, SNTB1, SNX10, SNX27, SNX29, SOAT1, SOCS3, SOD3, SORL1, SOWAHD, SPARC, SPARCL1, SPIRE1, SPOCD1, SPON2, SPP1, SPPL2A, SQOR, SRA1, SRD5A3, SREBF1, SRGAP2B, SRGN, SRP54, SRP72, SSH2, SSTR2, ST18, ST3GAL6, STAB1, STAC, STAG3, STEAP3, STK16, STK17B, STK24, STT3B, SUCNR1, SULF2, SUMF1, SYNGR1, SYPL2, TAGAP, TALDO1, TANK, TAP2, TAPT1, TBC1D10C, TBC1D2, TBC1D2B, TBC1D9, TBCK, TBXA2R, TCAIM, TCP1, TDP2, TDRD3, TDRD9, TECPR2, TET2, TEX14, TEX2, TFEC, TFPI, TFRC, TGOLN2, THADA, THBD, THG1L, THY1, TIAM1, TIE1, TIFAB, TIGD1, TIMD4, TIMP1, TIMP2, TINAGL1, TKT, TKTL1, TLE4, TLR7, TM4SF19, TM6SF1, TM7SF3, TM9SF2, TMBIM1, TMBIM6, TMEM106A, TMEM106B, TMEM138, TMEM140, TMEM144, TMEM151B, TMEM163, TMEM187, TMEM266, TMEM273, TMEM33, TMEM38B, TMEM43, TMEM63A, TMEM65, TMEM87B, TMEM91, TMIGD3, TMT1B, TMTC2, TMX3, TNFRSF10D, TNFRSF11A, TNFRSF14, TNFRSF18, TNFRSF8, TNFSF14, TNFSF15, TNFSF9, TNIK, TNPO1, TNS3, TOGARAM2, TOP1, TOR3A, TPCN1, TRA2B, TRABD2A, TRAPPC13, TREM1, TREM2, TRERF1, TRH, TRIB1, TRIM10, TRIM13, TRIM54, TRIM7, TRMT5, TRPM2, TRPM7, TRPS1, TRPV2, TSC1, TSC22D3, TSPAN32, TSPAN33, TTL, TTYH2, TTYH3, TULP4, TXLNB, UBASH3B, UBR1, UFSP2, ULK4, USO1, VAC14, VAMP5, VAT1, VCAN, VEGFC, VENTX, VGLL4, VIT, VMO1, VPS13A, VPS13C, VPS53, VSIG4, VWA5A, VWF, WARS1, WASHC4, WDFY3, WDFY4, WDR41, WDR7, WDR83, WDR86, WTAP, XPC, XXYLT1, XYLT1, YBEY, YWHAH, ZBED11, ZBTB21, ZC3H12C, ZFAND2A, ZFP36, ZFP36L1, ZFY, ZFYVE16, ZMYM2, ZNF185, ZNF331, ZNF333, ZNF33A, ZNF365, ZNF366, ZNF395, ZNF469, ZNF511, ZNF516, ZNF547, ZNF584, ZNF589, ZNF616, ZNF865
Column: ijc0134-0032-sd3.xls-DataFrame-Unnamed_0
Caption: and MDMs differed in the expression of 1,275 genes (threshold 1.5-fold; Supporting Information Dataset **S2**)

Genes (1182): A2M, ABAT, ABCB4, ABCC3, ABHD2, ABHD6, ABI3, ABL1, ABR, ACADM, ACADSB, ACAP2, ACKR3, ACO1, ACOT13, ACP3, ACP5, ACRBP, ACTA2, ADA, ADAM10, ADAM12, ADAMDEC1, ADAMTS9, ADAMTSL4, ADAP1, ADAP2, ADARB1, ADGRB1, ADM, ADORA3, ADRB1, ADSS1, ADTRP, AFAP1L1, AFF1, AGA, AGFG1, AGO2, AGPAT2, AGPS, AHCYL2, AHR, AHRR, AIF1, AK1, AKIRIN2, AKR1B1, AKR1C3, ALAS1, ALDH1A1, ALDH1A3, ALDH4A1, ALOX15B, ALOX5, ALPK1, AMDHD1, AMFR, AMPD3, AMZ1, ANAPC13, ANGEL1, ANKHD1, ANKRD29, ANO10, ANO5, ANOS1, ANTXR2, ANXA11, ANXA2, APBB2, APBB3, APLP2, APOBR, APOC1, APOE, APOM, AQP1, AQP9, ARAP1, ARAP3, ARHGAP15, ARHGAP25, ARHGAP31, ARID5A, ARL15, ARL6IP1, ARL6IP5, ARLN, ARMCX1, ARSB, ASAH1, ASB10, ASB16, ASCL2, ASGR1, ASGR2, ASIC1, ASPH, ATF5, ATG16L2, ATG4C, ATG7, ATMIN, ATOH8, ATP10A, ATP11B, ATP13A3, ATP1B3, ATP2A3, ATP6AP1, ATP6AP2, ATP6V0A1, ATP6V1A, ATP6V1B2, ATP6V1C1, ATP6V1D, ATP6V1E1, ATP6V1H, ATP8A1, ATP9B, ATXN1, B2M, B3GALNT1, B3GLCT, B3GNT2, BAALC, BCAP31, BCAT1, BCL2, BCO2, BDKRB1, BIRC7, BKGD, BLTP3B, BNC2, BPI, BRICD5, BRWD1, BTBD9, C10orf105, C17orf107, C1GALT1C1, C1QB, C1QC, C1QTNF4, C1orf162, C1orf54, C5, C8G, C9orf72, CA2, CAB39L, CACNA2D4, CALB2, CALHM6, CAMK1D, CAMK1G, CAMP, CATSPER1, CBR3, CCDC102B, CCDC149, CCDC170, CCDC71, CCDC80, CCDC88A, CCDC93, CCL18, CCL22, CCND2, CCNL1, CCR2, CCRL2, CD14, CD163, CD164, CD180, CD274, CD276, CD300A, CD300E, CD300LF, CD38, CD44, CD48, CD52, CD55, CD59, CD63, CD68, CD83, CD93, CD99L2, CDA, CDC42, CDC42EP2, CDC50A, CDCP1, CDH11, CDH23, CDS2, CELA1, CES1, CFP, CGAS, CHI3L2, CHID1, CHIT1, CHML, CHRNA7, CHST13, CHST7, CIB1, CIMAP1B, CIRBP, CIRSR, CISH, CKM, CLC, CLCN3, CLCN5, CLDN2, CLEC10A, CLEC12A, CLEC12B, CLEC18B, CLEC1A, CLEC6A, CLEC7A, CLIC4, CLIC6, CLIP4, CLMP, CLN5, CNIH3, CNN2, CNST, CNTRL, COL1A1, COL1A2, COL24A1, COL3A1, COL5A1, COL6A1, COL6A2, COL8A1, COL8A2, COLQ, CORO1A, CORO1C, COTL1, COX20, COX7A1, CPD, CR2, CREG1, CRTAM, CSF1, CSGALNACT1, CSRNP1, CST5, CTSA, CTSB, CTSC, CTSD, CTSH, CTSK, CTSS, CUL2, CX3CR1, CXCL12, CXCL2, CXCL5, CXCL8, CXCR1, CYB561A3, CYB5R1, CYP1B1, CYP27A1, CYP27B1, CYP4V2, CYTL1, DAB2, DAZAP2, DBI, DCN, DCPH1, DCSTAMP, DDAH2, DDO, DEFB1, DENND1A, DENND2D, DENND3, DENND4C, DHRS3, DHRS7, DIPK1A, DIRAS1, DLG1, DLGAP3, DMXL1, DNAAF9, DNAI3, DNAJB4, DNAJC5B, DNASE2, DNASE2B, DNMT3A, DOCK4, DOCK5, DOK1, DOK3, DOP1B, DPP9, DPYD, DRAXIN, DRC5, DSE, DTX1, DTX2, DUSP1, DUSP6, EAF2, ECM1, EEA1, EFEMP1, EGFL6, EGFL7, EGR1, EHD4, EIF4E2, ELF1, ELMOD2, ELOVL5, EMC3, EMC4, EMD, EMILIN1, EMILIN2, EMP3, ENHO, ENTHD1, ENTPD1, ENTR1, EPAS1, EPDR1, EPG5, EPSTI1, ERC2, ETNK1, ETS2, EVL, EXOC6, FAABTP, FABP3, FADS1, FADS2, FAIM2, FAM131B, FAM180B, FAM78A, FASTKD1, FBN2, FBXO10, FCHO2, FCMR, FCN1, FCRLA, FCRLB, FDX1, FERMT3, FFAR2, FGD4, FGD5, FGD6, FGFR1OP2, FGL2, FGR, FIBP, FIG4, FKBP1A, FLT3, FN1, FNIP2, FOS, FOSB, FOXI2, FOXN2, FOXP1, FPR1, FRMD4A, FSD1L, FTH1, FUBP1, FUCA1, FXYD2, FZD1, FZD2, G6PD, GAA, GABBR1, GADD45B, GADD45G, GALNS, GALNT6, GALNT7, GAPT, GAPVD1, GAS1, GASK1B, GATA6, GBA1, GBE1, GCG, GCHFR, GFM2, GGT1, GGTLC1, GGTLC3, GIMAP6, GIT2, GJA1, GJB2, GK3, GLA, GLMN, GLMP, GLRX, GLS, GM2A, GNG2, GNPTAB, GNS, GOLGA7B, GON4L, GOSR1, GPBAR1, GPER1, GPNMB, GPR155, GPR42, GPR68, GREM1, GRN, GSAP, GSDME, GSN, GSR, GUSB, GZF1, H1-0, H2AC15, H2AC20, H2AC4, H3-3B, H3C11, H3C12, H3C3, H3C8, H4C11, H4C12, HACD4, HAGH, HAS1, HDC, HEATR5A, HEBP1, HECTD1, HERC1, HERC4, HEXA, HEXB, HFE, HGF, HHAT, HIC1, HK2, HK3, HLA-B, HLA-C, HLA-DPB1, HLA-DQA1, HMGCR, HMGN5, HORMAD1, HP1BP3, HPGD, HPGDS, HPS4, HPS5, HPS6, HS2ST1, HS3ST1, HS3ST2, HSBP1, HSD11B1, HSD17B12, HSD17B14, HSD17B4, HSD3B7, HTRA4, HVCN1, IDI1, IER2, IER3, IFI44, IFNAR1, IFNGR1, IGF1, IGF2R, IGFN1, IGSF6, IKBIP, IL10, IL17RA, IL1RN, IL21R, IL27RA, IL4R, IMPA2, ING1, ING3, INSIG2, INSR, IQGAP2, IQSEC2, IRAG1, IRF7, ITGA6, ITGA9, ITGAM, ITGAX, ITGB2, ITPR1, IVNS1ABP, KANK3, KCNA2, KCNF1, KCNJ1, KCNJ5, KCNMA1, KCNMB4, KCNN4, KCP, KDM5D, KIAA0930, KIDINS220, KIF16B, KLF10, KLF2, KLF4, KLF6, KLHDC7B, KLHL6, KMT5B, KRAS, KRT1, KRTAP2-4, KYNU, L1TD1, LACTB, LAMA4, LAMP1, LAMP2, LCP1, LDHA, LDHD, LENG8, LEPROTL1, LHFPL2, LHX2, LILRA5, LILRA6, LILRB4, LIPA, LIPM, LIPN, LMBRD1, LNPEP, LOX, LOXL2, LPAR5, LRG1, LRP12, LRP2, LRPAP1, LRRC2, LRRC66, LRRK2, LRRN3, LTC4S, LUM, LXN, LYN, LYPLAL1, LYSET, LYVE1, MACF1, MADD, MAFB, MAGOH, MAN1A1, MAP3K5, MAP3K8, MAT2B, MATK, MBD2, MBD4, MBP, MCL1, MCTP1, MCUB, MDM4, ME1, MEF2C, MELTF, METTL21A, METTL26, MFSD11, MFSD12, MFSD2A, MFSD8, MGA, MGAT5, MGP, MGST1, MICAL1, MIEF1, MIPEP, MISO1, MITF, MLC1, MLXIPL, MME, MMP14, MMP9, MOB3B, MPC2, MPDU1, MPV17, MRGPRF, MRO, MRPL54, MRPS25, MS4A6A, MSMO1, MSR1, MT1E, MT1X, MT2A, MTHFD1, MTSS1, MVB12B, MVD, MXD1, MYBPH, MYL5, MYO1E, MYO1G, N4BP2L2, NAA16, NABP1, NAGLU, NAGPA, NAMPT, NAPG, NAPSA, NBEA, NCEH1, NCF2, NCK2, NCLN, NCOA4, NDUFAF1, NEK1, NEK6, NEU1, NFIL3, NFKBIZ, NHLRC3, NID1, NIN, NKIRAS1, NLN, NLRP3, NME8, NNMT, NNT, NOD2, NOTCH2, NOTCH4, NPL, NPTN, NR1H3, NR4A2, NR6A1, NREP, NRGN, NRIP1, NRIP3, NRP1, NRP2, NSF, NSMAF, NT5C, NTNG2, NUDT1, NUDT12, NUDT8, NUMB, NUP160, OAS3, OASL, OAT, OCIAD1, OLR1, OR2W3, OR52K2, OR7D2, ORM1, ORM2, OSBPL1A, OSBPL8, OSCAR, OSGIN1, OSTM1, OTUB2, OTUD1, OTULIN, OXER1, P2RY8, P4HA1, PALD1, PAPLN, PAPSS1, PBX2, PCGF5, PCK2, PCSK5, PCSK7, PDAP1, PDCD1LG2, PDE3B, PDE4A, PDE4DIP, PDK4, PDLIM5, PDP1, PDXK, PEPD, PGBD5, PGD, PHACTR1, PHF5A, PHTF2, PI4KA, PID1, PIGA, PIGK, PIGZ, PIK3R5, PILRA, PIR, PKD2L1, PKIB, PLA2G15, PLA2G4C, PLA2G7, PLAT, PLAU, PLAUR, PLBD1, PLCB2, PLCL1, PLD1, PLD3, PLEKHG2, PLIN2, PLPP3, PLXNC1, PLXND1, PMFBP1, POM121L12, POMT1, PPARG, PPARGC1B, PPBP, PPIP5K2, PPP1R3F, PPP3CA, PPT1, PRCP, PRDX1, PRKACB, PROK2, PRR5L, PRSS21, PSAP, PSD3, PSEN2, PSMB7, PSMC2, PSMG4, PSPH, PSTPIP1, PTCRA, PTGER2, PTGIR, PTMA, PTPN12, PTPN22, PTPRE, PVALB, PWP2, QPCT, RAB18, RABEP1, RAC2, RAD23B, RADX, RALA, RAPH1, RASA4, RASD1, RASGEF1B, RASGRP3, RASL10A, RASSF4, RBP4, RBP7, RCBTB2, RCN3, RDH10, RDH11, RDX, RETN, RETREG1, RFTN1, RGS16, RGS2, RHOB, RHOBTB2, RMDN2, RMDN3, RNASE1, RNASE2, RNASE3, RNF13, RNF130, RNF135, RNF141, RNF149, RNF6, RNGTT, ROCK1, RPA4, RPH3AL, RPL35, RPL37, RPL39, RPLP0, RPS28, RPS4Y1, RPS4Y2, RPS6KA1, RTN4, RUNX1, RUNX2, S100A10, S100A12, S1PR2, S1PR3, SACS, SARAF, SARDH, SBSN, SCARB1, SCARB2, SCARF1, SCD, SCIMP, SCP2, SCPEP1, SDC2, SDCBP, SEC31B, SEC61G, SEL1L, SEL1L2, SELENON, SELENOW, SEMA7A, SEPHS2, SEPTIN11, SEPTIN9, SERINC1, SERPINB9, SERPINI1, SETD7, SETX, SGK3, SGPP1, SH3BP5, SH3PXD2B, SH3TC1, SIAE, SIGLEC1, SIGLEC11, SIRPA, SIVA1, SLAMF8, SLAMF9, SLC11A2, SLC12A7, SLC15A3, SLC16A1, SLC16A2, SLC16A8, SLC17A5, SLC17A9, SLC18B1, SLC1A3, SLC1A4, SLC1A7, SLC20A1, SLC22A16, SLC23A2, SLC25A19, SLC25A35, SLC25A37, SLC26A11, SLC27A1, SLC27A3, SLC28A3, SLC29A3, SLC2A14, SLC2A6, SLC30A3, SLC30A5, SLC31A1, SLC31A2, SLC35A1, SLC35E3, SLC35F5, SLC37A2, SLC38A10, SLC38A12, SLC38A6, SLC39A10, SLC39A11, SLC41A2, SLC45A3, SLC46A3, SLC47A1, SLC4A8, SLC6A6, SLC6A7, SLC8A1, SLC8B1, SLC9A6, SLC9A7, SLC9D1, SLCO4C1, SLITRK4, SMAP1, SMIM14, SMIM5, SMPD1, SNCA, SND1, SNRNP35, SNRPF, SNTB1, SNX10, SNX27, SNX29, SOAT1, SOCS3, SOD3, SORL1, SOWAHD, SPARC, SPARCL1, SPIRE1, SPOCD1, SPON2, SPP1, SPPL2A, SQOR, SRA1, SRD5A3, SREBF1, SRGAP2, SRGAP2B, SRGN, SRP54, SRP72, SSH2, SSTR2, ST18, ST3GAL6, STAB1, STAC, STAG3, STEAP3, STK16, STK17B, STK24, STT3B, SUCNR1, SULF2, SUMF1, SYNGR1, SYPL2, TAGAP, TALDO1, TANK, TAP2, TAPT1, TBC1D10C, TBC1D2, TBC1D2B, TBC1D9, TBCK, TBXA2R, TCAIM, TCP1, TDP2, TDRD3, TDRD9, TECPR2, TET2, TEX14, TEX2, TFEC, TFPI, TFRC, TGOLN2, THADA, THBD, THG1L, THY1, TIAM1, TIE1, TIFAB, TIGD1, TIMD4, TIMP1, TIMP2, TINAGL1, TKT, TKTL1, TLE4, TLR7, TM4SF19, TM6SF1, TM7SF3, TM9SF2, TMBIM1, TMBIM6, TMEM106A, TMEM106B, TMEM138, TMEM140, TMEM144, TMEM151B, TMEM163, TMEM187, TMEM236, TMEM266, TMEM273, TMEM33, TMEM38B, TMEM43, TMEM63A, TMEM65, TMEM87B, TMEM91, TMT1B, TMTC2, TMX3, TNFRSF10D, TNFRSF11A, TNFRSF14, TNFRSF18, TNFRSF8, TNFSF14, TNFSF15, TNFSF9, TNIK, TNPO1, TNS3, TOGARAM2, TOP1, TOR3A, TPCN1, TRA2B, TRABD2A, TRAPPC13, TREM1, TREM2, TRERF1, TRH, TRIB1, TRIM10, TRIM13, TRIM54, TRIM7, TRMT5, TRPM2, TRPM7, TRPS1, TRPV2, TSC1, TSC22D3, TSPAN32, TSPAN33, TTL, TTYH2, TTYH3, TULP4, TXLNB, UBASH3B, UBR1, UFSP2, ULK4, USO1, VAC14, VAMP5, VAT1, VCAN, VEGFC, VENTX, VGLL4, VIT, VMO1, VPS13A, VPS13C, VPS53, VSIG4, VWA5A, VWF, WARS1, WASHC4, WDFY3, WDFY4, WDR41, WDR7, WDR83, WDR86, WTAP, XPC, XXYLT1, XYLT1, YBEY, YWHAH, ZBED11, ZBTB21, ZC3H12C, ZFAND2A, ZFP36, ZFP36L1, ZFY, ZFYVE16, ZMYM2, ZNF185, ZNF331, ZNF333, ZNF33A, ZNF365, ZNF366, ZNF395, ZNF469, ZNF511, ZNF516, ZNF547, ZNF584, ZNF589, ZNF616, ZNF865
Column: ijc0134-0032-sd3.xls-DataFrame-Unnamed_1
Caption: and MDMs differed in the expression of 1,275 genes (threshold 1.5-fold; Supporting Information Dataset **S2**)

Genes (81): AMBN, APBB2, ARID4B, ASF1A, ATP6V1G2, B4GALT5, CCDC102B, CDO1, CEP135, CFH, CFHR3, CLRN3, CPED1, CPSF2, CRISP2, CYP11A1, CYRIB, DCAF10, DCPH1, DDX31, DGKB, DTWD1, ELOVL4, EPCIP, FIGLA, FRG2B, FUNDC1, GABRG2, GABRR1, HIGD1B, KCNK9, KDM5A, KIAA1958, LMX1B, LURAP1, MAGEB17, MAGT1, ME1, NAV3, NUDT11, NUP210L, OR2T8, OR52E2, PAQR3, PCBP2, PCDHA5, PIANP, PID1, PIRT, PLA2G4D, POSTN, PPP1R12A, PSKH2, PSMB8, PTHLH, PVR, PYGO1, RD3L, REG3G, RGS19, RHBDD1, RHBG, RNF113B, RTP2, SGPP1, SHOC2, SLC16A1, TAF1A, TAF5, TBC1D32, TBXT, TECTB, TFDP3, TMEM135, TMEM213, TNXB, TRAM1L1, TRAPPC9, UEVLD, UGT3A2, ZG16
Column: ijc0134-0032-sd4.xls-DataFrame-Unnamed_0; ijc0134-0032-sd4.xls-DataFrame-Unnamed_1
Caption: previously been found in other cancer-associated transcriptomes (see functional annotation in Supporting Information Dataset **S3**)

Paper: PMC4232932
